Paper: PMC6839083
Source: Rummagene, which extracts columns of genes from supplementary tables. Genes are given as human symbols even where the study used another organism, and not in the table's order.

Column: 13058_2019_Article_1202.nxml--mRNA
Caption: 22 differentially expressed genes (DEGs) comparing PR (n = 7) vs. SD+PD (n = 1**3**)  NanoString PanCancer Pathways® differentially expressed genesSPP1CDKN2ACNTFRDDIT4WNT5AITGA9LATIL7RPPARGC1ATSLPID4TNRRASGRP2HNF1ACOL2A1EFNA2CCR7IL2ORBWNT16CALML5IL6CD19
Genes (21): CALML5 CCR7 CD19 CDKN2A CNTFR COL2A1 DDIT4 EFNA2 HNF1A ID4 IL6 IL7R ITGA9 LAT PPARGC1A RASGRP2 SPP1 TNR TSLP WNT16 WNT5A
